Paper: PMC13680387
Gene lists read by software from the paper's tables and supplementary files (Rummagene). Names were converted to human gene symbols, whatever the organism studied; row order is not kept.

Column: 41419_2026_9101_MOESM1_ESM.docx-0-Gene
Genes (17): BRCA1 E2F2 E2F7 GOLGA2 GOLPH3 HMGCR HMGCS1 INSIG1 LDLR MBTPS1 MBTPS2 RAB20 SCAP SREBF2 STX3 WIPI1 XRCC4

Column: 41419_2026_9101_MOESM1_ESM.docx-3-gene_symbol
Genes (322): ABCB5 ABCC8 ABCD2 AEBP1 AGBL3 ALB ALDH8A1 ANKRD1 APOBEC2 APOC1 AQP7 ARGFX ARL14EPL ARTN ASB15 ASB18 ASPDH ATOH8 ATP10B ATP5MF-PTCD1 AURKC AZGP1 BEST1 BICC1 BIRC7 BIVM-ERCC5 BMP2 BOLA2B BST1 C10orf95 C11orf91 C19orf38 C1QTNF9B C4A C5 C9orf152 CABP4 CAPN13 CAPS CATIP CATSPER1 CBR3 CBS CCDC160 CCDC198 CCR9 CD36 CDH23 CDKL4 CEMP1 CFAP126 CFAP206 CFAP65 CFAP91 CFHR1 CHGB CHI3L2 CHRNA2 CLDN34 CLUL1 CRACDL CT45A5 CTSS CXCL5 CXCL8 CXCR1 CXorf58 DAPP1 DCLK1 DDX3Y DKK4 DNAAF6 DNASE2B ECE2 EFNA4-EFNA3 EGF EGR2 EID2B EIF4EBP3 ELN EPHB1 EPX ERAS F2 FAM47E FAM47E-STBD1 FAM81B FAM90A9 FBXO15 FGF8 FGFBP2 FILIP1 FOXL2NB FUT5 GDF7 GDPD2 GDPD3 GJB4 GLIPR1L1 GNA15 GOLGA8R GOLGA8T GPR15 GRM1 H4C11 HAVCR2 HBA1 HBA2 HCN1 HKDC1 HLA-DOA HLA-DQA1 HNRNPA1L3 HOXC4 HOXD1 HSD17B3 HTR2B IAPP IDO1 IGFBP5 IGLL1 IL12B IL17C IL17REL IL1RAPL1 IL20RB IL21R IL23A IL37 INHBC INHBE INMT INSL3 ITIH5 JAKMIP3 JPH2 KCNH6 KCNJ18 KIF19 KIT KLHDC7B KLHL30 KRT15 KRT7 KRT80 KRT81 KRT86 LCE1E LCTL LGALS7B LILRB5 LIN28B LOC102723382 LOC102724594 LOC107986982 LOC107987020 LOC112267968 LOC124900576 LOC124900997 LOC124901030 LOC124901225 LOC124901355 LOC124901652 LOC124902536 LOC124902551 LOC124902704 LOC124903211 LOC124903372 LOC124903452 LOC124904333 LOC124904774 LOC124904958 LOC124907867 LOC124907920 LOC124909474 LOC128966726 LOXL4 LPAR6 LRRC66 LRTOMT LSMEM2 LTA LURAP1L MAGEA6 MAGEB1 MANSC4 MAP3K7CL MCMDC2 MFSD2B MGAM2 MIA MICOS10-NBL1 MMP24-AS1-EDEM2 MUC2 MUC6 MYL2 MYMX MYO1G MYRIP NECAB1 NEURL2 NEXN NLRP5 NME9 NR4A2 NR4A3 NTF4 NTS NYAP2 OPRK1 OR51I1 OSCAR P2RX2 P2RY12 PABPN1L PADI4 PAK6 PAPPA2 PATL2 PCDHA1 PCDHA6 PCDHB13 PCDHB8 PCDHGA1 PCDHGA12 PCDHGB2 PDCD1 PERM1 PKNOX2 PLAC9 POF1B PRAC2 PRDM12 PRICKLE2 PRR18 PRSS21 PURG PYCARD QPRT RAB7B RASD1 RBCK1 RBMXL2 RFPL3 RGPD4 RGS9BP RNF148 ROBO4 RP1L1 RSAD2 RSPH14 RSPH9 RTN1 S100P SAMD11 SCN1A SCN3A SERF1B SLC13A4 SLC16A11 SLC23A1 SLC35F1 SLCO1A2 SLCO1B3-SLCO1B7 SMIM11 SMTNL1 SP7 SPARCL1 SPMIP3 SPMIP5 SPRR2D SPX ST20-MTHFS STC1 STIMATE-MUSTN1 SULT1A3 SUN3 SYNDIG1L SYNJ2BP-COX16 SYT2 TACR3 TAFA4 TAPBPL TAS2R46 TBC1D3C TBC1D7-LOC100130357 TEX11 TGIF2-RAB5IF TIGD4 TMEM150B TMEM169 TMT1A TNC TNFRSF9 TNFSF13 TPO TPRG1 TPTEP2-CSNK1E TREX2 TRIB3 TRIM39-RPP21 TRIM6-TRIM34 TSACC TSHZ2 TSLP TSPOAP1 TUBB2B TVP23C-CDRT4 TYRP1 UPP1 USP17L22 UTP14C VGF VXN WNT10A ZBP1 ZCWPW2 ZMYND12 ZNF117 ZNF280A ZNF287 ZNF665
